Paper: PMC8350196
Gene lists read by software from the paper's tables and supplementary files (Rummagene). Names were converted to human gene symbols, whatever the organism studied; row order is not kept.

Column: main.nxml--Target
Caption: was used as a loading control. The sequences of primer sets are shown in **Table 5**  List of Primers for qPCRMTDHTAK1FBXW2GAPDHBcl-2GADD45BUBE2E1GANRNF168RAD18MDM2UNKLWWP1
Genes (12): GAPDH, RNF168, MDM2, GAN, UBE2E1, FBXW2, BCL2, WWP1, GADD45B, MTDH, RAD18, UNKL
